Paper: PMC9174176 (part 3 of 7)
Gene lists read by software from the paper's tables and supplementary files (Rummagene). Names were converted to human gene symbols, whatever the organism studied; row order is not kept.

Column: 41467_2022_30924_MOESM3_ESM.xlsx-TimeSeries-cluster-4-Unnamed_0
Caption: fluorescence dynamics through the primed-to-naive process, and subjected them to bulk RNA-seq (Supplementary Data **1**)  Supplementary Data 1
Genes (1656): AAMP, AARS1, AARS2, ABCA2, ABCA7, ABCD4, ABHD11, ABHD12, ABHD12B, ABHD6, ABR, ACACA, ACAD10, ACAD11, ACADS, ACAP2, ACAT1, ACBD3, ACBD5, ACD, ACO2, ACOT8, ACOX1, ACOXL, ACP5, ACSF2, ACSS2, ACTN4, ACTR5, ACYP1, ADA, ADA2, ADCK2, ADCY3, ADGRD1, ADIPOR1, ADORA2A, ADPGK, AEN, AFF2, AFMID, AGAP1, AGO4, AGTRAP, AHCY, AHCYL1, AHCYL2, AHSA1, AIFM1, AIP, AIRE, AK2, AK5, AKAP10, AKAP17A, AKAP8L, AKIRIN2, AKNA, ALAS1, ALDH1A3, ALDH2, ALDH7A1, ALDOA, ALG13, ALKBH2, ALKBH4, ALKBH5, ALKBH7, ALPG, ALPP, ALS2CL, AMPD3, AMT, AMZ2, ANKHD1, ANKRD13A, ANKRD13C, ANKRD24, ANKRD54, ANKRD9, ANKZF1, AP1G2, AP1M2, AP1S1, AP2B1, APEH, APEX2, APIP, APOBEC3H, APOE, ARFGAP3, ARFGEF2, ARHGAP32, ARHGAP33, ARHGAP4, ARHGAP44, ARHGAP8, ARHGEF16, ARHGEF35, ARIH1, ARK2N, ARL2, ARNT, ARRDC1, ARRDC2, ARSL, AS3MT, ASCC3, ASH2L, ASPH, ASS1, ATAD1, ATCAY, ATF4, ATF5, ATG12, ATG16L2, ATG4D, ATG9B, ATP13A2, ATP1A3, ATP5IF1, ATP5MC1, ATP5MF, ATP6V1B1, ATP6V1F, ATP9B, ATPAF2, ATRN, ATXN2, ATXN2L, AVL9, AXIN1, B4GALT3, B4GALT4, BACC1, BAK1, BANP, BARX1, BAX, BBS2, BBS9, BCKDK, BCL2L11, BCL2L12, BCL3, BCL7B, BFAR, BHMT, BICD1, BLOC1S2, BLTP3B, BMP2K, BNIP1, BOLA2, BOLA2-SMG1P6, BOLA2B, BOP1, BRDT, BRME1, BSG, BSPRY, BST2, BTG3, BUD23, BZW2, C10orf95, C11orf98, C12orf57, C12orf76, C18orf32, C1orf210, C1orf35, C22orf39, C3, C3orf18, C4orf51, C5orf58, C6orf136, C9orf85, CABIN1, CACNA2D2, CALB1, CAMLG, CAPG, CAPN5, CARD10, CARS1, CASP10, CBLC, CBX4, CC2D1A, CCDC12, CCDC137, CCDC169, CCDC174, CCDC24, CCDC51, CCDC61, CCDC88B, CCDC93, CCHCR1, CCNB1IP1, CCNDBP1, CCNY, CCP110, CCR8, CCS, CCSAP, CCSER2, CCT7, CD52, CD7, CD70, CDA, CDAN1, CDC37, CDC42BPG, CDC50B, CDH8, CDIN1, CDIPT, CDK10, CDK5RAP2, CDK5RAP3, CDKN1B, CDR2, CDRT4, CDT1, CEACAM6, CEBPG, CELSR1, CEP120, CEP250, CEP63, CERS5, CES2, CETN3, CFAP20, CGA, CGN, CHAC1, CHCHD10, CHCHD3, CHERP, CHMP4A, CHMP5, CHP1, CHST8, CHTF18, CIAO1, CIAO2B, CIAO3, CIMAP1D, CIT, CKAP5, CKLF, CKMT1A, CKMT1B, CLASRP, CLCC1, CLCN2, CLCN3, CLCN5, CLDN7, CLEC16A, CLEC2D, CLK3, CLN8, CLNS1A, CMC1, CMTM4, CMTM8, CNIH4, CNKSR1, CNNM3, CNNM4, CNOT1, CNTNAP3C, COA4, COASY, COG1, COG7, COL23A1, COL9A3, COPS4, COPS7B, COQ10A, COQ10B, COQ6, COQ9, CORO1A, COX4I1, COX5A, COX5B, COX6A1, COX6B1, COX6B2, COX7A2, CPSF4, CPT1A, CPXM2, CRB3, CREBL2, CREBRF, CRELD1, CRIP1, CRIPTO, CRIPTO3, CRTAP, CRY2, CRYBA4, CSKMT, CSNK1E, CTC1, CTDP1, CTDSPL, CTHRC1, CTSF, CTTN, CWC25, CXXC1, CYB561, CYC1, CYP2E1, CYTH1, DACT2, DAGLB, DAZ1, DAZ2, DAZ3, DAZ4, DBP, DCAF4, DCTN4, DCTPP1, DCUN1D2, DCXR, DDHD1, DDIT3, DDIT4, DDRGK1, DDT, DDTL, DDX11, DDX19A, DDX19B, DDX31, DDX41, DDX54, DDX59, DEDD2, DEF6, DENND1C, DENND4B, DENND4C, DENND5A, DESI1, DESI2, DGAT1, DGLUCY, DHODH, DHPS, DHRS13, DHRSX, DHTKD1, DHX32, DHX34, DIABLO, DIPK1B, DLG3, DLX4, DMBX1, DNAJA4, DNAJB6, DNAJC14, DNAJC17, DNAJC21, DNAJC25, DNASE2, DND1, DNM2, DNPH1, DOC2A, DOCK3, DOCK6, DOT1L, DPF1, DPH7, DPPA5, DRAM1, DRAP1, DSN1, DTD1, DUS1L, DUSP14, DUSP7, DVL1, DVL2, DYM, DYSF, E2F1, E2F4, E4F1, EARS2, ECH1, ECHDC3, ECI1, EDEM1, EDEM2, EEF1A1, EEF1B2, EEF1G, EEF2, EEF2K, EEIG2, EFCAB14, EGFL8, EHHADH, EIF2AK3, EIF2B3, EIF2B4, EIF2D, EIF3C, EIF3CL, EIF3D, EIF3F, EIF3G, EIF4A2, EIF4A3, EIF4H, EIPR1, ELAC2, ELF1, ELF3, ELFN1, ELMO3, EMC2, EME1, EMID1, EML2, EML3, ENDOG, ENGASE, ENO2, ENTREP3, EP400, EPB41L1, EPB41L5, EPOR, EPS15L1, EPS8L1, ERAL1, ERICH1, ERLIN1, ERP29, ERVW-1, ESRP2, ESRRA, ETNK2, EXOC3L1, F11R, F12, FA2H, FADS3, FAM162A, FAM193B, FAM221A, FAM222B, FAM234A, FAM53B, FANCA, FANCE, FANCG, FARSA, FAU, FBL, FBXL15, FBXO31, FBXO34, FBXO38, FBXO46, FBXO6, FBXO7, FCGBP, FCHO1, FDXR, FER, FEZ2, FGD4, FGF4, FGFR4, FGL1, FH, FHIP2B, FIBCD1, FKBP11, FLAD1, FLNB, FLVCR1, FLYWCH1, FLYWCH2, FN3K, FN3KRP, FNBP4, FNDC10, FNDC4, FNTA, FOXH1, FOXI3, FOXK2, FOXO3, FOXR1, FOXRED1, FOXRED2, FRYL, FUOM, FUZ, FXYD4, FXYD5, FXYD6, FZD6, GABARAPL1, GABRD, GADD45GIP1, GAL, GALE, GALK1, GALNT8, GAPVD1, GARIN5A, GATAD2A, GATD1, GATD3, GBA2, GCAT, GCGR, GCHFR, GCN1, GCNT1, GCNT2, GCSH, GDF15, GEMIN7, GFER, GFPT1, GGA1, GGA3, GGT7, GID4, GIGYF2, GKAP1, GLDC, GLE1, GLRX5, GLT1D1, GLUD1, GM2A, GNAZ, GOLGA4, GOLGA5, GOLGA7, GON4L, GOPC, GOT1, GPATCH1, GPATCH8, GPKOW, GPN3, GPR108, GPR160, GPR27, GPSM3, GPX2, GPX4, GRAMD1A, GRAMD1C, GRAMD4, GRB7, GRK6, GSE1, GSS, GSTM4, GSTO2, GSTT2, GSTT2B, GTF2E2, GTF2H4, GTF3C1, GTPBP1, GTPBP3, GUCA1A, GUSB, HADH, HAGH, HARS2, HAUS7, HAX1, HCLS1, HCN2, HDAC1, HDAC8, HDDC3, HDHD5, HEATR5B, HELZ2, HERPUD1, HEXD, HEXIM2, HGH1, HHEX, HHLA1, HIBADH, HIC2, HIP1R, HIRIP3, HLA-DPB1, HLA-E, HMBOX1, HMCES, HMGN4, HMOX1, HMOX2, HNRNPA1L2, HOMER2, HOXA1, HOXB2, HRK, HROB, HS3ST3A1, HSBP1L1, HSD17B11, HSD17B6, HSD17B8, HSPA1A, HSPA1B, HSPA2, HSPA4L, HTR2C, HTT, HVCN1, HYAL1, HYAL2, HYI, IAH1, IER2, IFI16, IFITM1, IFITM2, IFNAR1, IGBP1, IGHMBP2, IGSF1, IKBKG, IL32, ILRUN, IMP3, IMP4, INA, INPP5B, INPP5D, INPP5E, INTS1, INTS11, INTS15, IQCB1, IRF6, IRF7, IRF9, IRGQ, IRX2, ISCA2, ISCU, ISOC2, ITCH, ITGA2B, ITGAM, ITPR3, JAM3, JMJD6, KARS1, KAT2A, KAT6A, KATNB1, KAZN, KCNA6, KCNH2, KCNK6, KCNN1, KDM3B, KDM4A, KDM4C, KDM5C, KHDC1L, KIAA1191, KIAA2013, KIF1C, KIF2C, KIFC2, KLC3, KLC4, KLF11, KLF16, KLHDC2, KLHDC4, KLHL17, KLHL2, KLHL21, KLHL3, KLHL36, KLK8, KMT2B, KMT5C, KPNA6, KREMEN2, KRTCAP3, LACTB, LAMC3, LAP3, LARGE2, LARP4B, LARP6, LAS1L, LDAF1, LDHD, LEMD2, LETMD1, LIG1, LIM2, LMBR1L, LMNTD2, LMTK3, LNX1, LOC102724023, LOC112694756, LONP1, LPAR2, LPAR5, LPCAT4, LPIN1, LPIN3, LRCH1, LRIF1, LRPAP1, LRRC47, LRRC58, LRRC8D, LSM10, LSM11, LSR, LTBP4, LTBR, LVRN, LZIC, MACROD1, MAD1L1, MAF1, MAFA, MAML1, MAN2A2, MAN2B1, MANBA, MANSC1, MAP2K3, MAP2K7, MAP3K2, MAP3K6, MAP3K8, MAP4K1, MAP4K2, MAPK1, MAPK13, MAPK3, MAPK9, MAPKAPK2, MARCHF8, MARF1, MARS1, MARVELD2, MAST2, MBD4, MCL1, MDC1, MDGA2, MDH2, MDM2, MEAF6, MED13L, MED15, MED26, MED30, MEN1, MERTK, METRN, METTL16, METTL27, METTL5, MFN2, MGAT4A, MICB, MICU1, MIDEAS, MIER2, MIF4GD, MIGA2, MIIP, MKRN1, MKRN2, MKS1, MLLT6, MLST8, MMP24-AS1-EDEM2, MMP9, MOB2, MOGAT3, MPHOSPH9, MPI, MPPE1, MPV17, MPV17L2, MRM1, MRNIP, MROH1, MRPL10, MRPL18, MRPL2, MRPL24, MRPL4, MRPS18A, MRPS18B, MRPS24, MRPS26, MRPS34, MRPS5, MSH5, MST1, MSTO1, MTCL1, MTFR1L, MTHFD2, MTLN, MTMR4, MTOR, MTR, MTRF1, MTRFR, MTSS1, MTUS1, MTX2, MUC1, MYB, MYG1, MYLIP, MYO18A, MYO1E, MYO1G, MYO5B, MYO5C, MYO9A, NAA80, NACC1, NADK, NAGA, NANOGP8, NANS, NAPRT, NARF, NAT9, NAXD, NBAS, NBEAL2, NBPF3, NBR1, NCAPD3, NCKIPSD, NCOA3, NCR1, NDRG4, NDST2, NDUFA12, NDUFA13, NDUFA3, NDUFA8, NDUFB10, NDUFB4, NDUFB5, NDUFB8, NDUFB9, NDUFC2-KCTD14, NDUFS5, NDUFS6, NDUFS7, NDUFV1, NECAB3, NECAP1, NECTIN4, NEDD8, NEIL2, NEK6, NELFB, NEURL4, NFATC3, NFKB2, NFKBIA, NFKBID, NFKBIL1, NFS1, NGEF, NHERF2, NINL, NIPA1, NIPSNAP2, NIT2, NKAP, NLE1, NLRP7, NMD3, NMRAL1, NMT2, NNT, NOA1, NOB1, NOP53, NOS3, NPDC1, NPIPA2, NPIPA3, NPIPA5, NPIPB11, NPIPB12, NPIPB13, NPIPB15, NPIPB3, NPIPB4, NPM3, NPRL2, NPRL3, NR1H2, NR2F6, NR4A1, NRBP2, NRIP3, NRXN2, NSL1, NSMCE1, NSMCE3, NSUN5, NT5C, NT5M, NTHL1, NUDT1, NUDT16, NUDT8, NUDT9, NUP93, NUPR1, NUSAP1, NUTF2, OCEL1, OCLN, ODF2, OGDHL, OGFOD2, OGFOD3, OGFR, OLAH, OPLAH, ORAI1, ORC6, OSBP, OSBPL10, OSBPL8, OSGIN2, OTUD1, OTUD7B, OVOL2, OXA1L, OXLD1, OXSR1, OXT, PAAF1, PABIR2, PABIR3, PABPC1, PABPC1L, PACSIN2, PACSIN3, PAFAH1B3, PAM16, PAN2, PANK4, PAPLN, PAQR4, PARP1, PARS2, PARVB, PASK, PAXX, PBX4, PCBP3, PCCB, PCGF2, PCIF1, PCK2, PCOLCE, PCSK4, PDAP1, PDCD2L, PDCD5, PDCD7, PDE4C, PDE6D, PDGFA, PDHA1, PDP1, PDP2, PDXP, PECR, PELP1, PER1, PEX14, PEX16, PEX5, PFDN2, PFDN6, PFKFB2, PFKFB4, PGAM4, PGF, PGGHG, PGP, PHETA1, PHF7, PHKA2, PHLDA2, PHRF1, PHTF2, PI4KA, PIAS4, PIDD1, PIGG, PIGL, PIGO, PIK3CB, PIM1, PIM3, PINK1, PIP4K2C, PIP5K1A, PISD, PITHD1, PITPNM2, PITRM1, PKM, PKP3, PLA2G4F, PLA2G6, PLCXD1, PLD2, PLEC, PLEKHA4, PLEKHG4, PLEKHG5, PLEKHH3, PLK3, PLPP2, PLPP5, PLSCR1, PLSCR4, PMPCA, PMPCB, PMS2, PNCK, PNMA8A, PNP, PNPO, POLA2, POLD1, POLD2, POLDIP3, POLG, POLH, POLM, POLR2I, POLR3E, POLRMT, POM121C, POMGNT1, POMK, PORCN, POU6F1, PPA1, PPARD, PPCDC, PPCS, PPIE, PPIP5K1, PPM1F, PPOX, PPP1R12B, PPP1R14A, PPP1R16B, PPP1R2, PPP1R35, PPP2R5A, PPTC7, PRAME, PRAP1, PRDX2, PREB, PRICKLE3, PRKAB1, PRKAB2, PRKAG2, PRKCSH, PRMT9, PROCR, PRORP, PRPF8, PRR13, PRR19, PRRC1, PRRC2A, PRRC2B, PRRX2, PRSS8, PSD, PSMC3IP, PSMD3, PSMD4, PSME2, PSME3IP1, PSRC1, PTCD1, PTGES2, PTGR1, PTH1R, PTPMT1, PTPN2, PTPN6, PTPRF, PTPRU, PTRH1, PVR, PWP2, PWWP3A, PYCR1, PYGB, PYGL, QNG1, QPCTL, QTRT1, R3HDM2, RAB11A, RAB11FIP1, RAB11FIP4, RAB29, RAB3A, RAB3D, RAB3IL1, RABGGTA, RACK1, RAD23A, RAD50, RAD51AP1, RAD54L2, RAD9A, RADIL, RALY, RAMAC, RANBP9, RANGRF, RAP1GAP, RAP1GAP2, RASD1, RASGEF1A, RASGRP2, RASGRP4, RASL10A, RASSF4, RBFA, RBM15, RBM38, RBMX2, RBP7, RBSN, RCBTB1, RCCD1, RCN3, RCOR3, REC8, RECQL4, RECQL5, REEP6, RENBP, RESF1, RFC2, RFFL, RFNG, RGL3, RGPD8, RGS10, RGS14, RGS19, RHOT2, RHOV, RINL, RIOK3, RITA1, RMC1, RNASE1, RNASEH2A, RNASET2, RNF113A, RNF114, RNF149, RNF167, RNF168, RNF187, RNF19B, RNF214, RNF216, RNF220, RNF31, RNF41, RNF44, RNF6, RNPEP, RNPS1, ROBO3, RRP9, RSBN1, RSRC1, RSRC2, RTBDN, RUFY3, RUSC1, RYR1, S100P, SAC3D1, SACK1G, SAMD1, SAP18, SAP25, SAPCD1, SAPCD2, SARS1, SART1, SASH1, SAT1, SCAMP2, SCAMP5, SCAPER, SCARB1, SCHIP1, SCNM1, SCNN1A, SCRIB, SDE2, SDHAF1, SDHB, SDHC, SEC23B, SEMA4B, SEMA4C, SENP2, SENP3, SERPINB1, SERTAD2, SESN1, SESN3, SF3A2, SF3B2, SF3B6, SFN, SFSWAP, SGF29, SGTA, SH2D3A, SH3BP1, SH3BP2, SH3TC1, SHMT2, SHPK, SIGIRR, SIK1, SIPA1L2, SIPA1L3, SLC12A6, SLC12A9, SLC16A5, SLC25A11, SLC25A12, SLC25A19, SLC25A25, SLC25A28, SLC25A29, SLC25A35, SLC25A38, SLC25A39, SLC25A42, SLC25A43, SLC25A5, SLC25A51, SLC25A6, SLC26A6, SLC27A4, SLC29A1, SLC29A2, SLC2A14, SLC35F2, SLC39A4, SLC45A4, SLC47A1, SLC4A11, SLC4A1AP, SLC4A7, SLC52A1, SLC52A3, SLC5A5, SLC66A2, SLC67A1, SLC68A1, SLC6A6, SLC6A8, SLC7A6, SLC7A7, SLX1A, SLX1B, SLX9, SMARCD2, SMG5, SMIM26, SMIM29, SMIM3, SMOX, SNAI1, SNAPC1, SNAPC2, SNAPC3, SNAPC5, SNIP1, SNRNP35, SNRNP70, SNRPD2, SNU13, SNX24, SNX27, SNX3, SNX8, SOCS7, SOD1, SOD2, SOHLH2, SPAG7, SPC24, SPECC1L, SPICE1, SPIDR, SPINK5, SPINT1, SPINT2, SPIRE1, SPIRE2, SPR, SPSB2, SPTLC2, SPTY2D1, SREBF1, SRF, SRP14, SRP68, SRPK2, SRRM2, SRSF4, ST13, ST3GAL4, STAG2, STAG3, STAT5A, STC2, STEEP1, STIM2, STIMATE, STIMATE-MUSTN1, STIP1, STK11, STK24, STK35, STKLD1, STN1, STOM, STOML2, STRIP1, STRN4, STX17, STX1A, SUGP1, SUGP2, SULT1A1, SULT1A3, SULT1A4, SULT4A1, SUN1, SUN3, SUPT7L, SURF2, SUSD3, SYF2, SYNE2, SYNGR3, SYNM, TAB1, TACSTD2, TADA2B, TAF3, TAF6, TALDO1, TAMM41, TARS2, TASP1, TATDN3, TBC1D14, TBC1D24, TBC1D25, TBCD, TCFL5, TCL1B, TCOF1, TDRD3, TDRKH, TEAD4, TENT5B, TERF2, TESK2, TEX13B, TFPI, TFPT, TGDS, TGOLN2, THAP11, THAP4, THAP7, THAP8, THEMIS2, THOC3, THOC5, THOP1, TIAM1, TIGD7, TIMM29, TIMM44, TJP3, TKTL1, TM2D1, TMBIM1, TMC4, TMC5, TMC6, TMC7, TMCC1, TMED4, TMEM101, TMEM11, TMEM129, TMEM131, TMEM144, TMEM147, TMEM14C, TMEM161A, TMEM167B, TMEM186, TMEM191B, TMEM191C, TMEM205, TMEM259, TMEM50B, TMEM52, TMEM63A, TMEM68, TMEM94, TMF1, TMOD1, TNFAIP3, TNFAIP8L2-SCNM1, TNFRSF21, TNFRSF25, TNFSF9, TNIP2, TNNC2, TNNI3, TNNT1, TNRC6C, TOMM20, TOMM40L, TOP1MT, TOP3B, TOR3A, TPCN1, TPD52, TPD52L1, TPRA1, TPT1, TRABD, TRAFD1, TRANK1, TRAP1, TRAPPC11, TRH, TRIM11, TRIM14, TRIM16, TRIM25, TRIM35, TRIM39-RPP21, TRIM6, TRIP10, TRMT112, TRMT2A, TRMT2B, TRPC4AP, TRPV1, TRPV3, TSEN2, TSEN54, TSLIG3C, TSPAN18, TSPYL1, TTC27, TTC31, TTC9C, TTLL4, TUBA3D, TUBB4A, TUBG1, TUBG2, TUBGCP3, TULP2, TUT1, TVP23C, TVP23C-CDRT4, TWF2, TXN2, TYSND1, TYW1, UAP1, UAP1L1, UBA5, UBA52, UBALD2, UBAP1, UBAP2, UBC, UBE2T, UBIAD1, UBN1, UBR2, UBXN1, UBXN4, UCKL1, UFM1, UHMK1, ULBP1, ULK1, ULK3, UNC119, UNC13B, UNC13D, UNC45A, UNC93A, UPF1, UPF3B, UQCC1, UQCRB, UQCRC2, UQCRHL, USP28, USP36, USP4, UTF1, UVRAG, VAV2, VENTX, VIPAS39, VPS13D, VPS37A, VPS37C, VPS4A, VPS54, VRK3, WARS1, WDHD1, WDR24, WDR25, WDR55, WDR62, WDR74, WDR83, WIPF3, WIPI2, WNK1, WNK2, WRAP73, WRNIP1, XAB2, XKR8, XPC, XRN1, YARS1, YBX2, YBX3, YDJC, YIF1B, YJU2B, YY1AP1, ZBTB21, ZC3H7B, ZDHHC11B, ZDHHC18, ZDHHC4, ZFAND1, ZFAND2B, ZFP82, ZMYND19, ZNF217, ZNF263, ZNF296, ZNF318, ZNF343, ZNF408, ZNF449, ZNF486, ZNF516, ZNF526, ZNF57, ZNF571, ZNF574, ZNF581, ZNF593, ZNF598, ZNF600, ZNF607, ZNF646, ZNF677, ZNF697, ZNF7, ZNF746, ZNF764, ZNF783, ZNF83, ZNF841, ZNF90, ZNF91, ZNRF3, ZSWIM7, ZXDC

Column: 41467_2022_30924_MOESM3_ESM.xlsx-TimeSeries-cluster-5-Unnamed_0
Caption: fluorescence dynamics through the primed-to-naive process, and subjected them to bulk RNA-seq (Supplementary Data **1**)  Supplementary Data 1
Genes (2212): AAK1, AAMDC, AAR2, ABAT, ABHD14A, ABHD16A, ABHD2, ABHD4, ABHD5, ABI1, ABITRAM, ABTB2, ACADVL, ACAP3, ACCS, ACHE, ACKR3, ACP2, ACSL1, ACTA2, ACTB, ACTC1, ACTG1, ACTG2, ACTN1, ACTR10, ACTR1B, ADAM10, ADAM12, ADAM19, ADAM33, ADAM9, ADAMTS1, ADAMTS10, ADAMTS15, ADAMTS18, ADAMTS2, ADAMTS9, ADAMTSL4, ADARB1, ADCY6, ADCY9, ADD1, ADGRA2, ADM2, ADPRS, AEBP1, AGAP3, AGAP6, AGAP9, AGPAT1, AGPAT3, AGPAT4, AGRN, AGTR2, AHDC1, AHNAK, AHNAK2, AJM1, AJUBA, AK1, AKAP13, AKAP9, AKIP1, AKR7A2, AKT1, AKT3, ALCAM, ALDH16A1, ALG11, ALG12, ALKBH6, AMDHD2, AMFR, AMMECR1, AMOT, AMOTL1, AMOTL2, AMPD2, ANAPC2, ANGPTL2, ANKH, ANKLE2, ANKMY2, ANKRA2, ANKRD13D, ANKRD17, ANKRD36B, ANKRD36C, ANKRD52, ANKRD6, ANKS3, ANO6, ANXA1, ANXA11, ANXA3, ANXA5, ANXA8, ANXA8L1, AOPEP, AP1G1, AP1M1, AP2A2, AP3S1, AP4B1, AP4M1, AP5Z1, APBB1, APBB3, APC, APH1A, APLNR, APLP1, APLP2, APMAP, APOBEC3C, APPBP2, AQP1, ARAF, ARB2A, ARCN1, ARF4, ARF5, ARF6, ARFGAP1, ARFIP2, ARHGAP23, ARHGAP28, ARHGDIA, ARHGDIB, ARHGEF1, ARHGEF17, ARHGEF3, ARID3A, ARL1, ARL2BP, ARL4C, ARL4D, ARL6IP5, ARL8A, ARMCX3, ARMCX6, ARPC2, ARRDC3, ARRDC4, ARSA, ARSI, ARV1, ASB1, ASB8, ASPHD1, ASPN, ASPSCR1, ASXL1, ATAT1, ATF2, ATF3, ATF6B, ATF7, ATF7IP2, ATG101, ATG4A, ATG9A, ATN1, ATOSA, ATOX1, ATP11B, ATP1A1, ATP1B1, ATP2B4, ATP5F1E, ATP6V0D1, ATP6V0E2, ATP7B, ATXN7L3, AVEN, AXL, AZIN2, B2M, B3GALT6, B3GAT3, B4GALT1, B9D1, BACE1, BAD, BAG3, BAIAP2, BAMBI, BASP1, BBLN, BBS1, BCAP29, BCAR1, BCAS3, BCAT2, BCL2L2, BCL6, BCL7C, BCL9L, BCO2, BDKRB1, BET1L, BGN, BHLHE40, BICD2, BICDL1, BIN1, BIN3, BIVM, BIVM-ERCC5, BLCAP, BLOC1S1, BLVRB, BLZF1, BMP1, BMP4, BMP7, BMPR2, BNC1, BNC2, BOK, BRK1, BSCL2, BTBD10, BTBD19, BTBD6, BTG1, BTG2, BTN2A1, C11orf24, C11orf68, C11orf96, C12orf75, C14orf132, C19orf12, C19orf25, C1QL1, C1QTNF6, C1R, C1RL, C1S, C1orf198, C2orf76, C3orf52, C5orf24, C6orf47, C6orf62, C6orf89, C8orf58, C8orf82, CACFD1, CADM1, CALCOCO1, CALCOCO2, CALD1, CALM1, CALM2, CALU, CAMK1, CAMK2D, CAMK2N1, CAND2, CANT1, CAP2, CAPN1, CAPN10, CAPN2, CAPN6, CAPN7, CAPS, CAPZB, CARNS1, CARS2, CASK, CASKIN2, CAST, CASTOR1, CAV1, CAV2, CAVIN1, CAVIN3, CBX6, CC2D1B, CCDC142, CCDC159, CCDC22, CCDC28B, CCDC32, CCDC50, CCDC57, CCDC80, CCDC85C, CCDC92, CCN1, CCND2, CCNG2, CCNL2, CD151, CD164, CD248, CD276, CD44, CD47, CD59, CD63, CD99, CD99L2, CDC27, CDC42, CDC42BPA, CDC42EP1, CDC42EP2, CDC42EP3, CDC50A, CDH10, CDH11, CDH2, CDH24, CDK11A, CDK6, CDKN1A, CDKN1C, CDKN2A, CDKN2B, CDON, CEBPB, CEBPD, CEMIP2, CENPB, CENPT, CEP164, CEP55, CEP89, CETN2, CFAP36, CFL1, CFL2, CHD3, CHD4, CHD9, CHGA, CHI3L1, CHIC2, CHID1, CHKB, CHLSN, CHMP2A, CHMP3, CHMP4B, CHMP6, CHPF, CHPF2, CHRDL2, CHRNA3, CHSY1, CIC, CIRBP, CISD3, CITED2, CKAP4, CLCN6, CLCN7, CLDND1, CLEC1B, CLK4, CLN5, CLSTN2, CLSTN3, CLTA, CLTB, CLU, CMBL, CMC2, CMTM3, CMTR1, CNN1, CNOT12, CNPPD1, CNPY4, CNTN2, CNTNAP1, CNTROB, COA3, COBLL1, COG3, COG4, COG6, COL11A1, COL12A1, COL15A1, COL16A1, COL18A1, COL1A1, COL1A2, COL3A1, COL4A1, COL4A2, COL4A5, COL5A1, COL5A2, COL6A2, COL6A3, COL7A1, COL8A2, COLEC12, COLGALT1, COMMD1, COMMD2, COMMD4, COMMD6, COMMD8, COMMD9, COMT, COPA, COPB1, COPB2, COPS2, COPS6, COPS8, COPS9, COPZ2, COQ8B, CORO1B, CP, CPEB2, CPEB4, CPLANE1, CPLX2, CPNE1, CPNE2, CPQ, CPSF1, CPT1B, CPTP, CPXM1, CPZ, CRABP1, CRACD, CRAT, CRB2, CREB3, CREB3L1, CREB3L2, CREBBP, CRELD2, CRIM1, CRISPLD2, CRLS1, CRTC2, CRTC3, CRYAB, CRYZ, CSAD, CSDC2, CSF1, CSNK1A1, CSNK1D, CSNK1G1, CSNK1G2, CSNK2A3, CSPG4, CSRNP1, CSRNP2, CSRP1, CST3, CSTPP1, CTBP1, CTDNEP1, CTDSP1, CTIF, CTNND2, CTNS, CTSA, CTSD, CTSH, CTSV, CTSZ, CTXN1, CUEDC1, CUEDC2, CUL3, CUL7, CUL9, CUTA, CUX1, CXCL14, CXXC5, CYB561D2, CYB5D1, CYB5R1, CYB5R3, CYBA, CYBC1, CYFIP2, CYLD, CYTH2, D2HGDH, DAAM2, DAB2, DAB2IP, DACT3, DAD1, DALRD3, DAP, DAPK3, DAZAP2, DBN1, DBNL, DCAF10, DCAF6, DCAKD, DCBLD1, DCHS1, DCN, DCTD, DCTN3, DCUN1D4, DDAH2, DDHD2, DDOST, DDR2, DDX5, DECR1, DEDD, DELE1, DENND2A, DENND2B, DENND5B, DEPP1, DERL2, DEXI, DGCR2, DGCR6L, DGKA, DHDDS, DHRS1, DHRS4, DHRS7, DIAPH3, DIP2A, DIS3L2, DKK1, DKK3, DLC1, DLG1, DLGAP4, DLL3, DMPK, DMWD, DNAJB12, DNAJB2, DNAJB9, DNAJC1, DNAJC5, DNAJC6, DNAL4, DNASE1, DNASE1L1, DOCK5, DOK4, DPCD, DPH3, DPM2, DPM3, DPP3, DPYSL5, DRAXIN, DRC4, DRC9, DSC2, DSC3, DSTYK, DTNBP1, DTX3L, DTX4, DUSP1, DUSP15, DUSP3, DUSP8, DVL3, DXO, DYNC1I2, DYNC1LI2, DYNC2LI1, DYNLL1, DYNLRB1, DYNLT1, DYNLT2B, DYNLT3, DYRK1A, DYRK1B, DYRK4, DZIP1L, EBF1, ECE1, EDA2R, EDC3, EDEM3, EFEMP1, EFEMP2, EFHC1, EFNA1, EFNA5, EFNB1, EFNB2, EFNB3, EGLN2, EHD1, EHD2, EHD4, EIF4EBP1, EIF4G2, EIF5A, ELAVL2, ELAVL4, ELF4, ELK3, ELMO2, ELMOD3, ELOVL1, EMC3, EMC4, EMC7, EMILIN2, EML1, EMP2, EMP3, ENC1, ENDOV, ENKD1, ENPP2, ENTPD4, ENY2, EPAS1, EPC1, EPG5, EPHA7, EPHB3, EPS8, EPS8L2, EPSTI1, ERAP1, ERCC1, ERCC5, ERGIC1, ERGIC3, ERI3, ERLEC1, ERMARD, ERP27, ERV3-1, ETV6, EVI5, EVI5L, EVL, EXOC3, EXOC7, EXT1, EXT2, EZR, F3, FAAP100, FAAP20, FADS2, FAH, FAHD1, FAM114A1, FAM114A2, FAM131A, FAM13B, FAM156A, FAM156B, FAM168A, FAM204A, FAM219A, FAM89B, FAM8A1, FAP, FAS, FASTK, FAXDC2, FBH1, FBLN1, FBLN5, FBN1, FBN2, FBRS, FBXL2, FBXL3, FBXL6, FBXL7, FBXL8, FBXO2, FBXO44, FBXW2, FBXW7, FCGRT, FGF18, FGFR2, FHIP1B, FHL3, FIBIN, FIBP, FILIP1L, FIS1, FJX1, FKBP10, FKBP14, FKBP15, FKBP1A, FKBP7, FKBP9, FLCN, FLII, FLNA, FLNC, FLOT1, FLOT2, FLRT2, FLRT3, FMR1, FN1, FNDC3A, FNDC3B, FNDC5, FNIP1, FNIP2, FOCAD, FOSL2, FOXJ2, FRMD4A, FRMD6, FRZB, FSCN1, FST, FSTL1, FSTL3, FTL, FUCA2, FYTTD1, FZD2, GABARAP, GABARAPL2, GADD45A, GADD45B, GADD45G, GALNS, GALNT10, GALNT11, GALNT2, GALT, GANAB, GAP43, GAPDH, GAS1, GATA2, GATA4, GATA6, GBA1, GBF1, GDI1, GFUS, GGCX, GGH, GGNBP2, GHR, GINM1, GIPC1, GIT1, GIT2, GLB1, GLCCI1, GLIPR2, GLRX, GLS, GLT8D1, GLTP, GMEB2, GMPPA, GMPPB, GNAI2, GNAS, GNB3, GNG11, GNG12, GNG2, GNG5, GNL1, GNPTG, GNS, GOLGA2, GOLGA3, GOLGA8B, GOLM1, GOLM2, GOLT1B, GORASP1, GOSR2, GPAA1, GPAT4, GPC1, GPC6, GPN2, GPR173, GPR78, GPR87, GPRC5A, GPRC5C, GPS2, GPSM1, GPX8, GREB1L, GRHPR, GRIA3, GRINA, GRIP1, GRK2, GRN, GSDME, GSK3B, GSN, GSTK1, GSTM2, GSTO1, GTF2IRD2B, GTPBP2, GUCY1A1, GUK1, H2AC25, H2AJ, H2BC12, H2BC15, H2BC17, H2BC6, H3-5, H3C13, H6PD, HABP4, HACL2, HAND1, HAND2, HAPLN1, HBEGF, HCFC1R1, HDAC10, HDAC11, HDAC3, HDAC4, HDAC5, HDAC6, HDLBP, HEG1, HERPUD2, HES1, HES6, HEXA, HEXIM1, HGS, HGSNAT, HINT2, HM13, HMGCL, HMGN2, HMGXB3, HNRNPUL2, HOXB4, HOXB5, HOXB6, HOXB7, HOXB8, HOXC6, HOXC8, HPCAL1, HPD, HPS1, HRAS, HS6ST1, HS6ST2, HSD17B14, HSD17B7, HSPB1, HSPB6, HSPB7, HSPB8, HSPG2, HTATSF1, HTRA1, IDH2, IDS, IER3, IER3IP1, IER5, IER5L, IFFO1, IFI27L1, IFI27L2, IFI6, IFNGR1, IFRD1, IFT122, IFT20, IFT22, IFT27, IFT43, IFT57, IGDCC3, IGDCC4, IGF2R, IGFBP2, IGFBP3, IGFBP5, IGFBP7, IGFL2, IGSF3, IKBIP, IL10RB, IL11RA, IL13RA1, IL17RC, IL18BP, IL1R1, ILK, ILKAP, IMMP1L, IMPDH1, INAFM1, INF2, ING4, INHBA, INPP5A, INPP5F, INPPL1, INSM1, INTS12, INTS5, INTS6L, IP6K1, IPO13, IRF1, IRF2BP1, IRF2BP2, ISL1, ISY1, ISYNA1, ITFG1, ITGA11, ITGA3, ITGA5, ITGAV, ITGB1, ITGB1BP1, ITM2A, ITM2B, ITPKB, ITPKC, ITPR2, ITPRID2, JAG1, JAK1, JMJD8, JOSD1, JOSD2, JTB, JUN, JUNB, JUP, KATNIP, KCTD10, KCTD12, KCTD13, KCTD17, KCTD20, KCTD7, KDELR1, KDELR2, KDELR3, KDM4B, KDM5D, KHNYN, KIAA0930, KIF26B, KIF3B, KIFAP3, KIFC3, KIRREL1, KLF10, KLF13, KLF2, KLF6, KLHDC10, KLHDC8B, KLHL22, KLHL27, KLHL42, KLHL9, KRABD4, KRT18, KRT19, KRT8, KRTCAP2, L1CAM, L3MBTL1, LAMA5, LAMB1, LAMB2, LAMC1, LAMC2, LAMP1, LAMP2, LANCL2, LAPTM4A, LATS2, LCAT, LDB1, LDOC1, LEF1, LEFTY2, LENG8, LEPROT, LEPROTL1, LETM1, LGALS3, LGALS3BP, LGALS8, LGMN, LHFPL6, LIME1, LIMS1, LIMS2, LIN37, LIPA, LLGL1, LLGL2, LMAN2L, LMCD1, LMF2, LMNA, LMO4, LOC102723728, LOC107987457, LOC728392, LONP2, LOX, LOXL1, LOXL2, LPGAT1, LRATD2, LRCH2, LRCH4, LRP1, LRP10, LRP11, LRP2, LRRC1, LRRC32, LRRC41, LRRFIP1, LRRN2, LRRN4, LRSAM1, LSM1, LSS, LTBP3, LTO1, LUM, LYPD1, LYPLA2, LYRM2, LZTR1, LZTS1, MAB21L2, MACO1, MACROH2A1, MAF, MAFB, MAFK, MAGED1, MAGED2, MAGEH1, MAGEL2, MAGT1, MAMDC4, MAN1A1, MAN1B1, MAN2B2, MAN2C1, MANBAL, MAP1A, MAP1B, MAP1LC3A, MAP1LC3B, MAP3K1, MAP3K11, MAP3K12, MAP3K13, MAP4K4, MAP6, MAP7D1, MAP9, MAPK12, MAPK7, MAPK8IP3, MAPKBP1, MAPRE3, MARCHF2, MARCHF5, MARCKS, MARK2, MARVELD1, MATN2, MATN3, MAU2, MAX, MBD1, MBD5, MBNL1, MBNL2, MBNL3, MBOAT2, MBTPS1, MCC, MCEE, MCM3AP, MCOLN1, MCRIP1, MDK, ME1, MEAK7, MED10, MED12, MED16, MED23, MED8, MEF2A, MEGF8, MEIS2, MEIS3, MEOX1, MEST, METRNL, METTL26, MFAP3, MFAP4, MFAP5, MFSD1, MFSD11, MFSD12, MGAT1, MGAT2, MGMT, MGP, MGST2, MGST3, MIB2, MICAL2, MICAL3, MICALL1, MICOS10-NBL1, MICOS13, MIDN, MIMS2, MINDY3, MLLT11, MME, MMP11, MMP14, MMP15, MMP2, MMP23B, MMP24OS, MMP28, MN1, MOCS2, MON1B, MON2, MOSPD2, MOV10, MPG, MPP1, MPST, MPZL1, MRC2, MRI1, MRPS33, MRTFA, MSL1, MSN, MSRB2, MSRB3, MSX2, MTCH1, MTCL2, MTDH, MTHFS, MTHFSD, MTMR1, MTMR3, MTPN, MTSS2, MUS81, MVB12A, MVP, MXD3, MXD4, MXRA7, MXRA8, MYCBP2, MYDGF, MYH9, MYL12A, MYL12B, MYL4, MYL6, MYL9, MYO1D, MYO9B, MYOF, MYPOP, MYRF, MZF1, MZT2A, MZT2B, N4BP2L2, NAA38, NAA60, NAALAD2, NABP1, NACC2, NADSYN1, NAGK, NAGLU, NAGPA, NAP1L5, NAPA, NAPEPLD, NAT14, NAXE, NBEAL1, NBL1, NCAM1, NCDN, NCK1, NCKAP5L, NCOA6, NCS1, NCSTN, NDEL1, NDFIP1, NDFIP2, NDN, NDRG1, NDST1, NDUFAF3, NDUFB2, NDUFS4, NEFM, NEK7, NENF, NEU1, NEUROG1, NFAT5, NFE2L2, NFIA, NFIB, NFIC, NFIX, NGFR, NHERF1, NHLRC3, NHSL1, NHSL3, NIBAN2, NICOL1, NID2, NIPAL3, NIPSNAP3A, NISCH, NIT1, NKAIN4, NNAT, NNMT, NOD1, NOG, NOL3, NOL4L, NOMO1, NOMO2, NOMO3, NOSIP, NOTCH2, NPC1, NPC2, NPEPL1, NPHP3, NPNT, NPR2, NPTN, NQO1, NR1D1, NR2F1, NR2F2, NR3C1, NREP, NRP1, NRP2, NRSN2, NSMCE2, NT5C2, NUCB2, NUDCD3, NUDT2, NUMBL, NXN, NYNRIN, OBSL1, OCRL, OGFRL1, OGN, OLFML2A, OLFML3, OLR1, OPA3, OPTN, ORAI3, ORMDL2, OS9, OSBPL2, OSBPL7, OSR1, OST4, OSTF1, OSTM1, OTUB1, P2RX3, P3H1, P3H3, P3H4, P4HA2, P4HB, P4HTM, PABPC3, PABPC4L, PACS1, PAFAH1B1, PAGE4, PAK4, PALLD, PALM, PALS1, PAM, PANX2, PAPSS1, PAPSS2, PARM1, PARP14, PARP6, PARP9, PARVA, PBRM1, PBXIP1, PCBD1, PCBP4, PCDH10, PCDH7, PCDHGA11, PCDHGB4, PCDHGB5, PCDHGC3, PCED1A, PCP4, PCSK1N, PCYOX1L, PDCD4, PDE4DIP, PDGFRB, PDIA5, PDLIM2, PDLIM3, PDLIM4, PDLIM5, PDLIM7, PDPN, PDRG1, PDZRN3, PEA15, PEAR1, PEF1, PEG10, PELO, PEPD, PFDN1, PFDN5, PFKP, PGLS, PGM3, PGM5, PGPEP1, PGRMC2, PHC2, PHF12, PHF19, PHF20L1, PHF21A, PHKB, PHKG2, PHLDA3, PHLDB2, PHOX2A, PHOX2B, PHPT1, PHTF1, PI4KB, PIAS1, PICALM, PICK1, PIEZO1, PIGH, PIGQ, PIGS, PIGT, PIK3C2B, PIK3R2, PIK3R3, PIN1, PIP5K1C, PITPNA, PITPNM1, PITX1, PITX2, PJA2, PKD1, PKDCC, PKIG, PKP2, PLA2G2A, PLAC9, PLAGL1, PLAT, PLAUR, PLBD2, PLCD1, PLCD3, PLD3, PLEKHA2, PLEKHA7, PLEKHG3, PLEKHM1, PLEKHM2, PLK2, PLN, PLOD2, PLOD3, PLPPR2, PLSCR3, PLTP, PLXNA1, PLXNA2, PLXNA3, PML, PMM1, PMP22, PNPLA2, PNPLA8, PNRC1, POFUT1, POFUT2, POFUT4, POLD4, POLE4, POLK, POLL, POLR2J2, POLR2J3, POLR3GL, POLR3H, POMT2, POMZP3, PON2, POSTN, PPDPF, PPFIBP1, PPIB, PPIC, PPP1CA, PPP1R12C, PPP1R18, PPP1R9B, PPP2CA, PPP2R5B, PPP2R5D, PPP3CA, PPP3CB, PPP6R2, PRAF2, PRDM2, PRDM4, PRICKLE1, PRKACA, PROS1, PROSER3, PRPH, PRR5, PRRX1, PRSS23, PRSS35, PRTG, PSAP, PSENEN, PSKH1, PSMA5, PSMA7, PSMB10, PSMB5, PSMC1, PSMF1, PTEN, PTK2B, PTK7, PTOV1, PTP4A2, PTP4A3, PTPN1, PTPN18, PTPN21, PTPRD, PTPRM, PTS, PTTG1IP, PXDN, PXK, PXMP2, PXN, PYROXD2, QDPR, QPRT, QSOX1, R3HCC1, R3HDM4, RAB11B, RAB11FIP5, RAB14, RAB18, RAB1A, RAB24, RAB2A, RAB31, RAB32, RAB40C, RAB4B, RABAC1, RABEP2, RABEPK, RABL2A, RABL2B, RABL6, RAI1, RALB, RALGAPA1, RALGDS, RAMP1, RANBP17, RAP1B, RAP1GDS1, RAP2C, RARA, RB1, RBCK1, RBFOX2, RBM39, RBM4B, RBM5, RBMS1, RBP1, RBX1, RCE1, RDH10, REEP4, REEP5, RELA, RER1, RERE, RET, RETREG2, RETREG3, REV3L, RFX1, RFXANK, RGPD1, RGPD2, RGS12, RGS3, RGS4, RGS5, RHBDD2, RHBDF1, RHOA, RHOB, RHOBTB1, RHOBTB2, RHOC, RHOD, RHOU, RIC8A, RING1, RIPK1, RIPOR1, RMDN3, RNASEK, RND3, RNF10, RNF103, RNF11, RNF121, RNF123, RNF145, RNF166, RNF19A, RNF215, RNF25, RNF7, RNFT1, RNH1, RNPEPL1, ROBO2, ROCK2, ROMO1, RRAGA, RRAGB, RRAGC, RRAS, RRBP1, RSPO2, RSRP1, RTCA, RTCB, RTF2, RTL8A, RTL8B, RTL8C, RTN2, RTN4, RUFY2, RUNX1T1, RUSC2, RUSF1, RXRB, RYK, S100A10, S100A11, S100A13, S100A6, S1PR1, SAMD11, SAMD4A, SAMD4B, SANBR, SAP30L, SAR1A, SARAF, SBF1, SBSPON, SCAF1, SCAMP3, SCAND1, SCARB2, SCARF2, SCMH1, SCP2, SCRN3, SCUBE3, SCYL1, SDC2, SDC3, SDF2, SDF4, SDSL, SEC13, SEC16A, SEC22A, SEC22B, SEC23A, SEC24D, SEC31A, SEC61A1, SEC61B, SEC62, SEL1L, SELENBP1, SELENOM, SELENOO, SELENOP, SELPLG, SEMA3B, SEMA3C, SEMA5A, SEMA6D, SENP7, SEPTIN11, SEPTIN6, SEPTIN7, SEPTIN8, SEPTIN9, SERF2, SERINC1, SERINC3, SERP1, SERPINF1, SERPINH1, SETD7, SEZ6L2, SFT2D2, SFXN3, SGCE, SGMS1, SGPL1, SGSH, SGSM2, SH3BGRL3, SH3BP5, SH3GL1, SH3GLB1, SH3GLB2, SH3RF2, SHANK3, SHARPIN, SHB, SHC1, SHISA4, SHTN1, SIAH2, SIDT2, SIL1, SIPA1, SIPA1L1, SIRAL2, SIRT2, SIRT7, SKI, SKIC2, SKIC8, SKP2, SLC10A3, SLC12A4, SLC12A7, SLC16A3, SLC1A3, SLC22A5, SLC25A1, SLC25A14, SLC25A46, SLC26A11, SLC2A1, SLC2A4RG, SLC2A8, SLC35B1, SLC35B2, SLC35B3, SLC35C1, SLC35D2, SLC35E1, SLC35F5, SLC38A10, SLC38A12, SLC38A7, SLC39A11, SLC39A13, SLC39A9, SLC40A1, SLC43A2, SLC48A1, SLC4A2, SLC4A3, SLC61A1, SLC66A1, SLC75A1, SLC9A6, SLF2, SLIT2, SLIT3, SLN, SLPI, SMAD3, SMAP1, SMARCA1, SMARCD3, SMCO3, SMDT1, SMG6, SMG9, SMIM10L1, SMOC2, SMPD1, SMTN, SMTNL2, SMUG1, SMYD2, SNAI2, SNAPIN, SNCAIP, SND1, SNTA1, SNURF, SNX1, SNX11, SNX12, SNX14, SNX17, SNX19, SOCS3, SOD3, SORBS2, SORBS3, SOWAHC, SP100, SP3, SP5, SP6, SPACA6, SPAG9, SPARC, SPATA20, SPATA33, SPATS2L, SPEG, SPIN4, SPNS1, SPOCK1, SPON1, SPON2, SPOP, SPPL2B, SPPL3, SPRYD3, SPSB1, SPSB4, SPTAN1, SPTBN2, SQSTM1, SRA1, SRC, SREK1, SRGAP2, SRPRA, SRSF5, SRSF6, SSBP2, SSBP4, SSC5D, SSH2, SSH3, SSR2, SSR3, SST, SSX2IP, ST3GAL1, ST3GAL3, ST7, STAM2, STARD4, STAT2, STAT3, STAT6, STIM1, STING1, STK25, STK38, STK40, STMN2, STMN3, STON1, STT3A, STX10, STX12, STX18, STX2, STX4, STX5, STXBP1, STXBP6, SUFU, SULF1, SULF2, SUMF2, SUN2, SURF1, SUSD5, SVEP1, SWI5, SYDE1, SYNE1, SYNPO, SYS1, SYT17, SYTL1, SYVN1, SZT2, TAC3, TAF10, TAF1C, TAGLN2, TAGLN3, TANC2, TANGO2, TAOK2, TAPBP, TARBP2, TAX1BP3, TBC1D10A, TBC1D2, TBC1D20, TBC1D2B, TBC1D9, TBKBP1, TBL2, TBX20, TBXT, TCAF1, TCEA2, TCEAL9, TCIRG1, TCTA, TCTN1, TCTN3, TEAD1, TECPR1, TECRL, TELO2, TENM3, TENT5A, TEPSIN, TERF2IP, TES, TESK1, TEX2, TEX261, TFG, TGFB1, TGFB1I1, TGFB3, TGFBI, THAP3, THBD, THBS1, THBS3, THRA, TIMM17B, TIMP1, TIMP2, TIMP3, TINAGL1, TJAP1, TLE2, TLN1, TLNRD1, TM7SF3, TM9SF1, TM9SF4, TMCO1, TMED1, TMED10, TMED2, TMED3, TMED7, TMED9, TMEM106C, TMEM115, TMEM120A, TMEM120B, TMEM132A, TMEM141, TMEM14A, TMEM164, TMEM175, TMEM179B, TMEM184B, TMEM185A, TMEM200B, TMEM208, TMEM214, TMEM219, TMEM222, TMEM234, TMEM25, TMEM255A, TMEM263, TMEM39A, TMEM43, TMEM45A, TMEM63B, TMEM80, TMEM88, TMEM98, TMSB10, TMT1A, TMUB1, TMUB2, TNFAIP1, TNFRSF10B, TNFRSF10D, TNFRSF12A, TNFRSF19, TNFRSF1A, TNNC1, TNNT2, TNS1, TOB1, TOLLIP, TOM1, TOM1L2, TOP6BL, TOR1AIP2, TOR2A, TOX4, TP53I13, TP53I3, TP53INP1, TPGS1, TPK1, TPM1, TPM4, TPP1, TPPP, TPST1, TRADD, TRAM2, TRAPPC1, TRAPPC12, TRAPPC14, TRAPPC2L, TRAPPC3, TRAPPC9, TRIM22, TRIM3, TRIM5, TRIM52, TRIO, TRIOBP, TRIP12, TRIP4, TRIP6, TRIR, TRO, TRPM4, TRPT1, TRPV2, TSC2, TSC22D1, TSC22D2, TSC22D3, TSC22D4, TSG101, TSKU, TSPAN14, TSPAN15, TSPAN3, TSPAN4, TSPAN5, TSPAN9, TSPO, TSPYL4, TSPYL5, TTC12, TTC14, TTC28, TTC3, TTC7A, TTLL3, TTYH3, TUBA1A, TUBB2A, TUBGCP6, TUFT1, TUSC2, TWIST1, TWIST2, TXNDC17, TXNIP, UBA1, UBA7, UBAP2L, UBE2A, UBE2B, UBE2E3, UBE2J1, UBE2L3, UBE2Q1, UBE2R2, UBE4A, UBL3, UBL5, UBL7, UBQLN2, UBXN6, UFC1, UFD1, UPK3B, UQCC2, UQCC5, UROS, USB1, USE1, USP20, USP21, USP40, USP47, VAC14, VAMP2, VAMP3, VAPA, VEGFB, VGLL4, VIM, VKORC1, VMA21, VMP1, VPS11, VPS13C, VPS16, VPS18, VPS26B, VPS39, VPS41, VPS45, VPS8, VTI1A, VTN, WASHC3, WBP1, WBP1L, WDPCP, WDR13, WDR41, WDR45, WDR6, WDR73, WDR81, WDR83OS, WDR90, WHR1, WIPF1, WIPI1, WIZ, WLS, WSB2, XPNPEP1, XRCC4, XXYLT1, XYLT2, YIF1A, YIPF2, YIPF3, YIPF5, YKT6, YPEL3, YPEL5, YY1, ZBED11, ZBTB17, ZBTB22, ZBTB4, ZBTB48, ZBTB7B, ZCCHC24, ZDHHC8, ZEB2, ZER1, ZFAND3, ZFC3H1, ZFHX3, ZFHX4, ZFP36, ZFP36L1, ZFPM2, ZFTRAF1, ZFX, ZFYVE1, ZFYVE26, ZFYVE27, ZHX1, ZMAT3, ZMAT5, ZMIZ1, ZMYND11, ZNF148, ZNF185, ZNF224, ZNF274, ZNF275, ZNF276, ZNF316, ZNF346, ZNF362, ZNF385A, ZNF410, ZNF503, ZNF513, ZNF579, ZNF580, ZNF641, ZNF655, ZNF668, ZNF703, ZNF706, ZNF707, ZNF710, ZNF76, ZNF771, ZNF827, ZNF865, ZSCAN25, ZSWIM6, ZSWIM8
